Paper: PMC13612318
Source: Rummagene, which extracts columns of genes from supplementary tables. Genes are given as human symbols even where the study used another organism, and not in the table's order.

Column: v1.xml-Table_1-Item; Table_15.DOCX-1-Item
Genes (5): MATN3 FRZB CTDSP2 GDF5 ASPN

Column: Table_14.DOCX-0-Item; Table_14.DOCX-1-Item
Genes (6): OS9 ASPN FRZB GDF5 MATN3 CTDSP2

Column: Table_4.DOCX-0-Candidate_code; Table_6.DOCX-0-Code
Genes (10): C12orf57 C3 SUPT20H C6 C5 C2 C4A C9 C7 PLAC8

Column: Table_7.DOCX-0-Original_code
Genes (9): C4A C9 C6 C3 PLAC8 C5 C2 C7 C12orf57
